Source: Rummagene, which extracts columns of genes from supplementary tables. Genes are given as human symbols even where the study used another organism, and not in the table's order.

Genes (127): STMN1, ZNF207, VAMP8, GNA11, NECAP2, QSOX1, EDC3, CA5B, SLC39A3, SDF4, PDHA1, TJAP1, DHRS11, SPSB2, SCAF1, PIGU, NADK, SF3B6, ATP13A1, TMEM160, OSBPL5, MICB, DCST1, BPNT1, GUCA2B, MTREX, XPO4, SON, GNPDA1, SPIRE2, NCSTN, PCDHGC3, P4HA2, IBA57, AGPAT3, AMBRA1, U2AF1, GTF3C2, RNF185, AKAP8, ALX4, STK25, SNAI1, CHCHD2, SEC61A2, TPPP, ASH2L, NEIL1, SNRPB2, TMEM266, PCGF1, RAPH1, AIP, SPACA6, FOXJ2, ATF7, BAP1, PRAF2, TUBGCP2, ADAD2, U2AF2, ALAS1, SMYD2, VPS33B, SNX12, HMGA2, NONO, SP6, PPP1R35, SPHK2, KLRG1, CAMKK2, VHL, IFITM2, HK1, CEP68, SRRM3, PTPN7, BUD23, STARD10, CSRP2, ZSCAN2, CPNE1, VGLL2, F8A1, TIMP2, IGSF8, TCEAL9, OGFOD2, COMP, SMCR8, CAPN1, SYDE1, SLC68A1, CLPB, ALDH16A1, EIF1B, LMAN2, CNOT4, GRINA, ZDHHC3, GNB2, ZNF446, HLA-E, PYGO2, PCCB, C12orf75, USP36, KAT5, SLIT1, USP9X, CELSR2, PER1, LPCAT4, TNIP1, SELENOH, ABHD11, RAPGEFL1, MAP1A, TAOK3, MAF1, KLHL12, PIK3R2, UFD1, SSU72, OR4K14, S1PR1
Column: pone.0114781.s002.docx-0-Unnamed_0
Caption: genes were enriched and 139 genes were diminished in mutation group (Table S1 and **Table S2**)  Genes diminished in mutant group. This table includes 141 genes diminished in mutant group. RNA processing associated genes are showed in red letters, and cell proliferation, migration and invasion genes used blue.(DOCX)  Click here for additional data file

Genes (186): BAZ1B, ABCF1, ORC1, NDUFA10, CSNK2A1, ITGA2B, ANKRD30BL, CRYL1, MYB, ECE2, POLR2J, ATP6V1F, MED31, SLC1A4, DGCR2, EFHD1, TMED7, SUMF2, LDHB, CABIN1, IP6K2, BAX, SPEF1, CCT7, MAP4, MKRN1, VPS4A, NPC2, MEGF8, DNAJC8, RPS23, PSMC4, DDOST, TLE3, EEF2, SLC22A17, MTX1, URGCP, BCL2L13, NPAS4, ARMC10, RPIA, MRPL18, RAB40B, FHL1, CCNA2, WIPF2, MACROH2A2, ASNS, PLCXD1, EIF3H, TAB1, SLC41A3, SLC75A1, FUNDC2, FURIN, ACO2, UBE2N, TAOK2, MYADM, PCNA, PRKAR1B, MED22, TPD52L2, SPACA9, GALNS, GPATCH11, FOSB, TIGD5, PTP4A3, POLR1A, TBC1D23, ZNF395, EIF2B5, AP1G2, TXNRD2, HOMER2, ALG10B, MRPL44, TSC2, DAG1, PIMREG, ABCC5, ZNF524, PTK7, ZFAND2A, SYMPK, GRN, IL11RA, ZNF385C, PCMT1, TYW2, DEDD, GALR2, POLR2E, NDEL1, GSTZ1, PPM1F, JMY, SLIT2, LPIN3, RAB36, PRRC2C, EEF1A2, NPLOC4, AASS, DTWD1, C1orf122, H2AZ2, ATPAF1, ZNF689, ZNF317, SLC25A42, AGFG2, ZKSCAN3, ASXL1, PTDSS1, CDK12, TPBG, MORF4L1, STIL, MEF2D, TRMT1, PIK3R3, CPD, CWC25, SLC35H1, DNAJB9, CYTH3, TRAFD1, SEMA6C, RBBP8, DCK, SDF2, CDT1, ELP1, KCNC4, TFCP2, KLF2, TRUB2, GSS, CHD8, VANGL2, RNF2, CCDC12, PCBD1, SART3, PTPRF, RAD9A, GET3, SLC67A2, ATP6V0E2, ING3, PCIF1, UBA52, SDSL, SSU72, SETD1A, MINK1, DPM2, NID1, MIS18A, TMEM248, SQLE, CNOT12, PSMG3, C1orf115, SORBS3, TSPAN9, ACP1, PROCR, BACH1, CAVIN1, PYCR2, STAMBP, GEMIN6, RFWD3, KAZALD1, DENND6B, GPRIN1, MRPL27, NUP107, CDC42BPA, PWP1, B3GAT3, UQCC5
Column: pone.0114781.s001.docx-0-Unnamed_0
Caption: showed that 204 genes were enriched and 139 genes were diminished in mutation group (**Table S1**)  Genes enriched in mutant group. This table includes 199 genes enriched in the mutant pri-miR-125a group. Embryo development related genes were taped using red letters. Cell proliferation regulation genes were marked with blue.(DOCX)  Click here for additional data file

Paper: PMC4257728
